Paper: PMC7023774
Gene lists read by software from the paper's tables and supplementary files (Rummagene). Names were converted to human gene symbols, whatever the organism studied; row order is not kept.

Column: 12864_2020_Article_6574.nxml--Protein
Caption: whey were fractionated by precipitation into high and low abundant proteins. A total of **1**  Significantly upregulated high abundant and low abundant milk proteins in Kashmiri and Jersey cattleCSN2CD4LFFMO3GLYCAM1CD9APLNBTCORM1LOC286871AGPLGBCSN3ZNF496LALBARAC1B2MSAR1BTCN2MFGE8
Genes (17): APLN, ATP5MK, B2M, BTC, CD4, CD9, CSN2, CSN3, FMO3, LALBA, LTF, MFGE8, ORM1, RAC1, SAR1B, TCN2, ZNF496
